Paper: PMC7004030
Source: Rummagene, which extracts columns of genes from supplementary tables. Genes are given as human symbols even where the study used another organism, and not in the table's order.

Column: CGE-97-276-s007.docx-0-Antibody
Caption: electrophoretically transferred to polyvinylidene difluoride (PVDF) membranes (Bio‐Rad). Primary antibodies are listed in Table **SS1**  Table S1. Primary antibodies used in this study  Click here for additional data file
Genes (12): SDHB, SDHA, VCL, GMPR, TFAM, POLG, UQCRC2, NDUFB8, ATP5F1B, SLC25A33, GAPDH, LONP1
